Gene lists read by software from the paper's tables and supplementary files (Rummagene). Names were converted to human gene symbols, whatever the organism studied; row order is not kept.

Genes (7): STAT6, STAT2, STAT3, STAT5B, STAT1, STAT5A, STAT4
Column: ott-12-7175.nxml--Genes
Caption: HR=1.71, 95% CI=1.11–2.64 and STAT6 (P=0.041, HR=1.57, 95% CI=1.02–2.43) was significantly associated with OS (**Table 4**)  Prognostic survival analysis of STATs genes and HCC patients in GEO databaseCrude HR (95% CI)STAT1LowHighSTAT2STAT3STAT4STAT5ASTAT5BSTAT6

Paper: PMC6731967
